Source: Rummagene, which extracts columns of genes from supplementary tables. Genes are given as human symbols even where the study used another organism, and not in the table's order.

Genes (22): HES1, SLIT2, DLX2, FEZF1, ARX, COMT, SHH, TNR, DCX, PTX3, DLX1, LMX1A, CXCL12, DLX5, NEUROD1, MEIS2, KAT6B, SLC18A2, TBR1, GSX2, EGR1, DAB1
Column: biology-12-00367.nxml--Gene

Paper: PMC10045757
